Gene lists read by software from the paper's tables and supplementary files (Rummagene). Names were converted to human gene symbols, whatever the organism studied; row order is not kept.

Genes (5): CCL2 CFB CFH COL6A3 CXCL10
Column: 41598_2022_26359_MOESM2_ESM.xlsx-Present_in_wt_AN_but_not_Ctrl-Genes
Caption: to wt and L37AY40A AN, but not in supernatants from control cells (Supplementary Data **S2**)  Supplementary Information 2

Genes (168): A2ML1 ACTN4 ADD1 AGRN AKR1B1 ALAD ALDH9A1 ALOX12B ANP32B ANP32E APLP2 ARCN1 ARFGEF1 ARHGAP1 ARHGDIB ATP2B3 AXL B4GAT1 BKGD C1QBP C1R CAND1 CANX CAPN2 CCT2 CCT4 CCT6A CCT6B CCT7 CD55 CD63 CD82 CEMIP CKAP4 CLTB CNDP2 CNN3 COPG1 COPS4 CRIM1 CSF1 CSF3 CTBS CTNNA1 CTNNB1 DCN DKK3 DLG1 DSC3 EMILIN1 ENDOD1 EPPK1 ERO1A ESM1 ESYT1 FASN FGG FKBP9 FSCN1 GABBR1 GCDH GLA GNAS GNPDA1 HAL HEBP2 HSD17B4 HSPH1 HYOU1 IDS IL1B IL36G ITGA5 JCHAIN KLK7 LAMA2 LMNA LOXL2 LRRC7 LYPD3 MACROH2A1 MARCKSL1 MASP1 MDK MFGE8 MUC5B NCSTN NECTIN2 NEU1 NEU2 NFATC2 NID1 NOTCH2 NRCAM NRP1 NUCB2 P3H1 P4HA1 PAICS PDAP1 PGM1 PGM3 PHGDH PLBD1 PLOD3 PPP2R1A PRDX4 PROSER3 PSAPL1 PSMC1 PTBP1 PTMA PUDP PYGL RHOC RNF138 RO60 RPL11 RPL12 RPL13 RPL14 RPL18 RPL18A RPL22 RPL23A RPL27A RPL30 RPL31 RPLP1 RPS16 RPS18 RPS2 RPS21 RPS23 RPS26 RPS5 RPSA RTN4 RUBCNL S100A14 SCARB2 SDC1 SDC4 SERPINH1 SHMT2 SKP1 SLC1A5 SLC25A5 SLC44A1 SPOCK1 SRGN SRM SRPX SRPX2 SSR1 SUB1 TCP1 TGM2 TNFRSF21 TNPO1 TPBG TPM1 TRAP1 TTN TUBB3 UCHL3 UGP2 YWHAH
Column: 41598_2022_26359_MOESM2_ESM.xlsx-Present_in_Ctrl_but_no_AN-Genes
Caption: to wt and L37AY40A AN, but not in supernatants from control cells (Supplementary Data **S2**)  Supplementary Information 2

Genes (19): BCAP31 CCL2 CCL8 CFB CFH COL13A1 COL6A3 CXCL10 DYNC1LI2 GBE1 GCDH IL11 LGALS3 LGMN PCOLCE2 PLTP ST3GAL3 STX7 TNFRSF21
Column: 41598_2022_26359_MOESM2_ESM.xlsx-Present_L37AY40A_but_not_ctrl-Genes
Caption: to wt and L37AY40A AN, but not in supernatants from control cells (Supplementary Data **S2**)  Supplementary Information 2

Genes (24): ANP32E APLP2 ATP5F1A CCT7 CPS1 ESM1 P3H1 PSMC1 RO60 RPL18A RPL27A RPL30 RPL7 RPS16 RPS18 RPS23 RPS26 RPS8 SDC4 SLC25A5 SRPX SRPX2 TGM2 TNPO1
Column: 41598_2022_26359_MOESM2_ESM.xlsx-Present_in_Ctrl_but_not_L37AY40-Genes
Caption: to wt and L37AY40A AN, but not in supernatants from control cells (Supplementary Data **S2**)  Supplementary Information 2

Genes (89): ACTN1 AGRN ALB ANXA1 ANXA2 ANXA5 ANXA6 ATP1A1 AZGP1 BLMH CALR CAPNS1 CASP14 CAT CCT8 CD44 CD81 CD9 CFL1 CLIC1 CLTC DMBT1 EIF4A1 EIF6 FKBP10 FLG2 FLNB FN1 GGCT GNA11 GNAI2 GNB1 GNB2 HSP90AB1 HSP90B1 HSPA5 HSPB1 ISLR ITGA2 ITGB1 ITIH2 KATNAL2 KPLCE KPNB1 LAMA4 LAMB1 LAMC1 LAMP1 LGALS1 LGALS3BP MAT2A NID2 NT5E P4HB PDIA4 PIP PRKCSH PSMA1 PSMA2 PSMA3 PSMA4 PSMA5 PSMA6 PSMA7 PSMB1 PSMB2 PSMB4 PSMB5 PSMB6 PTX3 RACK1 RNH1 RPLP2 RPS3 S100A8 SCGB1D2 SDCBP SERPINB12 SLPI TPM4 TUBA1A TUBA4A TUBB VCAN VCP VIM YWHAE YWHAG YWHAZ
Column: 41598_2022_26359_MOESM1_ESM.xlsx-Ctrl_vs_AN_wt-Genes
Caption: A full list of all regulated proteins is available in Supplementary Data **S1**  Supplementary Information 1

Genes (77): AHSG AK1 ALDOA ARHGDIA ARPC5 ASL B2M B4GALT1 BTD C3 CCDC80 CCN2 CDH2 CHI3L1 CLN5 COL1A1 COL1A2 COL3A1 COL4A2 COL5A2 COL6A1 COL6A2 CPQ CST3 CTSA CTSD CTSZ CXCL1 CXCL3 CXCL5 CXCL6 CYCS DNASE2 DPP7 ECM1 EFEMP1 ENO1 EPDR1 FKBP1A GNS HSPA13 IGF2R IGFBP6 IGFBP7 IL6 KIF3A MAN1A1 MAN2B2 MMP2 MMP3 MSN NAGA NME2 NPC2 PAPPA PCOLCE PFN1 PGK2 PLBD2 PRDX6 PTGR1 RRBP1 SERBP1 SERPINC1 SERPINE2 SERPINF1 SERPING1 SIRPA SPARC TAGLN TAGLN2 TFPI2 TIMP1 TIMP2 TPP1 UBE2V1 VASN
Column: 41598_2022_26359_MOESM1_ESM.xlsx-AN_wt_vs_Ctrl-Genes
Caption: A full list of all regulated proteins is available in Supplementary Data **S1**  Supplementary Information 1

Genes (77): A2M AHSG AK1 ALDOA B2M B4GALT1 BTD C1R C1S C3 CALU CCN2 CDH11 CDH2 CDH6 CLSTN1 COL1A1 COL1A2 COL3A1 COL4A2 COL5A2 COL6A1 COL6A2 COL6A3 CST3 CSTB CXCL1 CXCL3 CXCL5 CXCL6 DNASE2 ECM1 EEF1D EFEMP1 FBN1 FKBP1A FSTL1 IGF2R IGFBP6 IGFBP7 IL6 INHBA LGALS3BP MAN1A1 MMP2 MMP3 NEDD8 NME2 NPC2 PAMR1 PAPPA PARK7 PCOLCE PFN1 PLOD1 PLOD2 PXDN QSOX1 RNASET2 RSU1 SERPINB6 SERPINE2 SERPINF1 SERPING1 SH3BGRL SH3BGRL3 SPARC STC1 TAGLN TFPI2 THBS1 THBS2 TIMP1 TIMP2 TPP1 TXNDC17 VASN
Column: 41598_2022_26359_MOESM1_ESM.xlsx-L37AY40A_vs_Ctrl-Genes
Caption: A full list of all regulated proteins is available in Supplementary Data **S1**  Supplementary Information 1

Genes (43): ANXA1 ANXA2 ANXA5 ANXA6 ATP1A1 ATP5F1B BASP1 CCT8 CLIC1 CLTC COL12A1 FLG2 GNA11 GNAI2 GNB1 H4C1 HBB HSP90B1 HSPA5 HSPB1 ITGAV ITIH3 JUP KATNAL2 KPLCE KPNB1 NCCRP1 NID2 PKP1 RACK1 RPLP0 RPLP2 RPS3 SDCBP SET SLC3A2 STOM TGM1 TUBA1A TUBA4A TUBB VCAN VCP
Column: 41598_2022_26359_MOESM1_ESM.xlsx-Ctrl_vs_L37AY40A-Genes
Caption: A full list of all regulated proteins is available in Supplementary Data **S1**  Supplementary Information 1

Genes (47): A2M CCDC80 CCN2 COL1A1 COL1A2 COL3A1 COL4A2 COL5A2 COL6A1 COL6A2 COL6A3 CST3 CSTB CTSA CTSD CTSZ CXCL1 CXCL3 CXCL5 CXCL6 ECM1 EFEMP1 FBN1 IGFBP6 IGFBP7 IL6 INHBA MMP2 MMP3 PAMR1 PAPPA PCOLCE PFN1 PLOD1 PLOD2 PXDN SERPINB6 SERPINC1 SERPINE2 SERPINF1 SERPING1 SPARC TFPI2 THBS1 THBS2 TIMP1 TIMP2
Column: 41598_2022_Article_26359.pdf-1-Gene

Genes (23): AGRN ANXA1 ANXA2 ANXA5 ANXA6 COL12A1 DMBT1 FLG2 FLNB FN1 ITIH2 ITIH3 LAMA4 LAMB1 LAMC1 LGALS1 NID2 S100A8 SERPINB12 SLPI TGM1 VCAN VIM
Column: 41598_2022_Article_26359.pdf-3-Gene

Paper: PMC9772232
